Paper: PMC11376091
Gene lists read by software from the paper's tables and supplementary files (Rummagene). Names were converted to human gene symbols, whatever the organism studied; row order is not kept.

Column: fnins-18-1442915.nxml-TABLE_1-Genes
Genes (85): ABCA1, ABCA12, ABCA2, ABCB10, ABCB5, ABCC12, ABCC2, ABCC9, ABCE1, PRKAA1, PRKCA, PRKCB, PRKCH, PRKCI, PRKCQ, PRKCZ, SLC11A2, SLC12A5, SLC12A7, SLC12A9, SLC13A3, SLC15A2, SLC16A11, SLC16A3, SLC17A5, SLC17A7, SLC17A9, SLC19A2, SLC19A3, SLC1A3, SLC1A7, SLC22A23, SLC22A3, SLC23A2, SLC24A5, SLC25A13, SLC25A16, SLC25A24, SLC25A26, SLC25A27, SLC25A3, SLC25A35, SLC25A36, SLC25A37, SLC25A44, SLC26A1, SLC26A2, SLC28A3, SLC2A12, SLC2A13, SLC2A2, SLC2A9, SLC30A3, SLC30A4, SLC30A7, SLC33A1, SLC34A2, SLC35B4, SLC35F2, SLC37A2, SLC38A9, SLC39A10, SLC39A4, SLC39A9, SLC41A2, SLC43A1, SLC43A2, SLC44A1, SLC44A2, SLC45A4, SLC4A11, SLC4A2, SLC4A3, SLC5A6, SLC6A12, SLC6A15, SLC6A17, SLC6A18, SLC6A20, SLC6A6, SLC9A1, SLC9A5, SLCO1B3, SLCO2A1, SLCO5A1

Column: Data_Sheet_1.docx-0-Gene
Genes (47): ABCA1, ABCA12, ABCB10, ABCB5, ABCC12, ABCC2, ABCE1, PRKCI, PRKCQ, SLC15A2, SLC16A11, SLC16A3, SLC17A5, SLC19A2, SLC1A3, SLC22A3, SLC24A5, SLC25A13, SLC25A16, SLC25A24, SLC25A26, SLC25A35, SLC25A36, SLC26A1, SLC26A2, SLC28A3, SLC2A12, SLC2A13, SLC2A2, SLC30A4, SLC30A7, SLC33A1, SLC35B4, SLC37A2, SLC38A9, SLC39A9, SLC41A2, SLC44A2, SLC45A4, SLC4A3, SLC5A6, SLC6A12, SLC6A15, SLC6A17, SLC6A6, SLC9A1, SLCO5A1

Column: Data_Sheet_1.docx-1-Gene
Genes (20): ABCA2, PRKAA1, PRKCB, PRKCH, PRKCZ, SLC16A3, SLC17A9, SLC1A3, SLC22A23, SLC23A2, SLC25A27, SLC25A44, SLC30A3, SLC34A2, SLC35F2, SLC43A2, SLC44A2, SLC4A11, SLCO1B3, SLCO2A1

Column: Data_Sheet_1.docx-2-Gene
Genes (30): PRKCZ, SLC12A5, SLC12A7, SLC12A9, SLC13A3, SLC17A7, SLC17A9, SLC19A2, SLC1A3, SLC1A7, SLC23A2, SLC24A5, SLC25A26, SLC25A27, SLC25A37, SLC2A9, SLC30A3, SLC34A2, SLC35F2, SLC39A4, SLC39A9, SLC43A2, SLC45A4, SLC4A11, SLC4A2, SLC5A6, SLC6A12, SLC6A18, SLC6A20, SLC9A5

Column: Data_Sheet_1.docx-3-Gene
Genes (28): ABCA1, ABCA12, ABCB10, ABCB5, ABCC9, PRKAA1, PRKCA, PRKCI, PRKCQ, PRKCZ, SLC11A2, SLC17A5, SLC19A3, SLC22A23, SLC23A2, SLC25A24, SLC25A26, SLC25A27, SLC25A3, SLC26A2, SLC28A3, SLC2A13, SLC30A4, SLC39A10, SLC41A2, SLC43A1, SLC44A1, SLC44A2
